Paper: PMC10941682
Gene lists read by software from the paper's tables and supplementary files (Rummagene). Names were converted to human gene symbols, whatever the organism studied; row order is not kept.

Column: Table2.XLSX-shCtrl_specific-T_Gene_names
Genes (191): MYO18B, ZNF451, DUS3L, GNG2, EBF3, RWDD4, WDR4, PIMREG, TSSC4, OSGEP, P4HA1, ODR4, IST1, BAG5, SMYD5, SEPTIN8, DERA, HEATR3, UFM1, CBFB, XAB2, NEK9, NHEJ1, ARFGAP1, LRRC63, ARHGAP17, CPVL, APPL2, ANKRD6, SCAMP4, ATAT1, THUMPD3, USP19, PTPN12, NEMF, PPP1R14B, TLE3, KLK7, GPKOW, PDE4B, CDKAL1, STARD7, RELA, NCBP2, ZIC2, SKIC3, AK9, TRIM26, TBCC, PBDC1, ABCB10, NAPG, GOLM2, SETD5, RNF25, SMAD9, TLN2, ABHD16A, GPX1, VPS11, CCNB1, OARD1, SEZ6L, APC, IPMK, SRP19, RXRB, ATG4B, RRAGC, NACC1, KDM3B, APBA2, USP3, GIPC1, DCPH1, RAI14, ATE1, SARAF, SNAP29, PEF1, NAF1, ZC3H7A, CTH, RAD23A, TXLNG, PITPNC1, MAP1S, LIMCH1, GLDC, GSDME, NOB1, TTC9C, GMNN, BECN2, SYNCRIP, ZWILCH, ARIH2, SAP30BP, IGSF10, C5orf24, GMDS, RMND5A, UNC119B, DOCK3, WLS, STX18, CHMP3, TCF3, RYR2, YOD1, GAK, EVC2, MEMO1, PPP2R1B, GSE1, MTR, NF1, KPNA1, DLGAP4, PDCD2, USP48, TRMT11, PHF2, ARPC1A, MYO9B, MAFK, PBX3, CARMIL2, VPS13B, CDC42BPB, TLE4, AKT3, RUNX1T1, TSPAN6, CIAO2A, F8, POGK, KNOP1, ZIC5, C5orf22, EVL, NFIA, NUAK2, RBX1, MAN2C1, PRKCA, SREK1, DDR2, IRF2BP1, EIPR1, C9orf78, SLX9, NELFE, MTMR6, SATB1, ANXA2, USP47, CNNM2, NUDT15, ABL2, MSH3, STRN, MSTO1, NOL10, CUL4B, MERTK, OGFR, AMPH, HNRNPDL, URI1, PIK3C2A, FSD1L, ACO1, WDR47, ARPC5L, TP53RK, SCLY, FOXK1, SRCAP, ZNF48, TSC22D2, METAP2, SLC35B2, GMPPB, CCDC88A, PRUNE1, BOD1, ECHDC1, VPS37B, LRRC20, SYNE2

Column: Table2.XLSX-shPHLDA1_specific-T_Gene_names
Genes (160): SRSF4, CHGB, PCBD1, KIF13B, GAA, CCNL1, MBNL3, RELN, COX20, TMEM165, RAP2A, CADPS, ALDH6A1, POGLUT3, CHRND, ABCC10, TH, SLC25A20, PRNP, RAMAC, BRI3BP, TIMCC, PRR14L, AGL, SLC29A1, ATP7A, CEND1, CD47, TIMM17A, SPR, DDX41, PAGE1, NECTIN1, CPE, AHCTF1, TOR1B, PCOLCE, ALG5, TMEM35A, MED15, CLU, PCYOX1, ITGA1, RP1L1, SLC39A14, PIGK, GALK1, HEBP1, GRK5, ALCAM, B2M, TOMM20, MT-ND4, CBL, KHDRBS3, ANK3, PEG10, FAM221A, ASAH1, TMOD1, KIFBP, SPOCD1, GTPBP6, ATL3, PCSK1N, P4HTM, ACTN4, TSPAN13, GGT7, ALAD, TVP23C, IQSEC1, SFSWAP, SLC1A4, CLBA1, SCD5, HAX1, PCK2, IDH3G, RPS6KA3, RESF1, ZMYM3, MYO6, PENK, CHL1, SH3GLB2, MAN1A2, NEFL, RFTN1, ABCB1, GALNT1, VEZT, TOLLIP, CNTNAP1, LYN, CASP8AP2, NFS1, MTG1, SLC25A40, SPTLC2, ANAPC1, EXTL2, ADD3, OGFOD3, PREB, ENDOG, ATP6AP2, CNTNAP2, PLS3, ERAL1, ABCA3, COX7A2L, MOV10, TEX264, TOR1A, NEFH, TRUB1, NUDT19, STX2, CDC23, SGPL1, PDHX, IGF1R, ALG1, STARD3NL, TMA16, ABHD12, SLC30A9, FAM120A, TGFB3, OLFM1, DPM1, LIPA, HPCA, TENM1, TAGLN2, TMEM65, MRPS15, CRIPT, THEM6, USP24, COL6A1, CHCHD4, CHGA, PAM, MCC, SUN1, SPTBN5, MRPL51, XPNPEP3, WASHC4, COQ7, HLA-A, TUBA4A, PEX3, ABHD11, SPARC, COQ6, FLII, MTPAP

Column: Table3.XLSX-Arkusz2-T_Gene_names
Genes (31): ADRB3, PCDH15, NLRP2, HDAC8, TDRD9, DNAH17, HECTD4, UBE2N, CBX1, SPTBN4, OCIAD1, EPHA6, ANKRD12, NBAS, C1R, PES1, BYSL, ERCC6L, MYO5C, DHCR7, GPATCH1, PIEZO2, SLC29A1, SRCAP, SPANXN2, SMURF2, ECHDC1, SCN8A, EPDR1, KIF21B, TDRD12

Column: Table4.XLSX-Arkusz1-T_Gene_names
Genes (114): BLTP1, NCOA5, NPM1, HMGA1, CIMIP4, DEPDC4, KHDRBS1, CAD, GTF2I, BRINP2, HNRNPU, SRSF9, DNAJC5, STMN1, MARCKSL1, MYEF2, GOLIM4, LIMA1, G3BP1, CFAP210, PCBP2, DLEC1, H1-4, ZNF836, CSNK2B, EIF3A, HDAC2, CYP39A1, PGRMC1, H1-5, COPB2, HNRNPA1, RBM39, NUCKS1, HNRNPK, CHGB, ECHDC1, SUMO1, SYPL1, POLG2, LIG3, CANX, BCLAF1, TOMM70, CLNS1A, TDRD12, NBPF19, STPG1, RBM10, TMPO, SSB, PANK3, OBSCN, ELAVL4, EIF5B, SCN8A, KIF21A, DUT, MAP4, UBR4, HECTD4, PWWP2A, MCM2, HACD3, SSRP1, XRCC1, TRIM28, HDGF, NCAM1, CDC37L1, IRF2BP2, MAP2, DNAJC30, TRA2B, HNRNPA3, OCIAD1, SRSF1, EEF1B2, ADD1, BYSL, PDK1, RAVER1, ARID1A, SIRT1, UBASH3B, GAL, SERBP1, MARCKS, SRRM1, EEF1D, SMARCC1, AKAP12, TATDN3, DNAH17, TOP2B, LSM14A, SRRM2, JPT1, HSP90AA1, SMARCA4, KCTD1, KIF5B, EIF2A, STUB1, ZRANB2, MAP1B, GPATCH1, PCDH15, PSAT1, TDRD9, RTN4, LARP1, PTOV1, SNRNP70

Column: Table1.XLSX-coIP_enrichment-T_Gene_names
Genes (88): SERPINB4, DBN1, CALML5, HNRNPA0, AUTS2, NPM1, HNRNPK, RPS25, RPS3, PPP1CC, RPL21, CAMK2D, ALYREF, JUP, HSPB1, ERH, DDX1, RPL27A, SHMT2, RPL12, H1-4, MYO1B, MYL6, PPIA, PCMT1, IVL, PKM, TUBB3, CALML3, SERPINB3, MATR3, CREG1, HSPD1, RPS23, IGLL5, DSC1, KRT6B, HSPA9, CAD, CAMK2G, TADA2B, CSTA, HNRNPL, PKP1, TUBB, EEF1B2, HNRNPDL, RPS16, ANXA1, S100A7, RPS15A, RPL13, HNRNPU, S100A8, CCT3, CCAR1, PHLDA1, S100A7A, RPL28, GAPDH, S100A9, LTBR, DDX5, PCBP1, RPS20, DSP, DCAF7, HSPA5, RACK1, RPS13, HRG, ALDH18A1, EEF1G, HSPA8, COL18A1, ASS1, H1-2, RPS17, ATP5F1A, HNRNPM, DHX9, PPP1R9B, HNRNPD, VIM, RPS14, RPS18, ACTG1, RPL38

Column: Table1.XLSX-protein_identification-T_Gene_names
Genes (111): RPS2, DAPK3, ASS1, CIT, ACTG1, HNRNPK, HSP90AB1, GANAB, MMP3, HNRNPD, CSTA, HSPA9, S100A8, RPL12, HNRNPL, HNRNPDL, PHLDA1, HNRNPA0, RACK1, DHX9, RPS16, S100A7A, CREG1, RPS13, CAMK2G, PKP1, DSC1, MYH10, PPIA, RPS18, ARPC3, RPL27A, ALDH18A1, RPS15A, DSP, RPS23, TADA2B, HSPA5, HRG, WDHD1, HSPA8, PPP1R9B, DDX1, MYH9, INA, GRN, HSPB1, IGF2BP1, RPS14, RPL21, KRT6B, RPS17, S100A9, ANXA1, S100A7, CCAR1, NME4, HNRNPM, PCBP1, PKM, LZTR1, PCMT1, EREG, JUP, FAM184B, SERPINB3, RPL38, EEF1B2, NPM1, ATP5F1A, SERPINB4, CAD, RPL28, VIM, DBN1, MYL6, TUBB, IVL, ERH, DCAF7, MYO1B, CAMK2D, RPL13, EEF1G, RPS3, HNRNPU, CALML3, RPS25, MYL6B, LIMCH1, DDX5, H1-2, MATR3, TPM1, LTBR, PPP1CC, DSG1, ALYREF, H1-4, MPRIP, GAPDH, IGLL5, CALML5, TUBB3, HSPD1, SHMT2, CCT3, RPS20, AUTS2, ACTB, COL18A1

Column: Table1.XLSX-peptide_identification-T_Gene_Names
Genes (117): DSP, TUBB2B, RPL12, EEF1G, LIMCH1, PHLDA1, HNRNPM, S100A9, ACTB, EREG, RPS17, CAPZA1, JUP, LZTR1, H1-2, TUBB4B, HRG, ALDH18A1, MYL6, IGLL5, FAM184B, CCAR1, RPS20, HNRNPL, DDX5, NME4, GRN, MATR3, PCBP1, CREG1, LTBR, PKP1, PKM, MYL6B, TUBB, PPIA, HSPA9, HSPA5, TADA2B, CALML5, HNRNPK, AUTS2, HNRNPDL, EEF1B2, RPS15A, CCT3, RPL38, ATP5F1A, GANAB, RPS14, ERH, RPS3, HSPB1, TUBB3, MMP3, SERPINB3, CIT, ACTG1, ARPC3, DSG1, RPL27A, RPS18, RPS25, PPP1CC, HNRNPA0, HSPA8, DDX1, TPM1, RPS13, RPS23, CAMK2D, INA, PCMT1, DCAF7, HSPD1, RPL28, CKMT1A, CFL1, IVL, CALML3, CAD, MYH9, RPS2, RPL21, DHX9, SERPINB4, MPRIP, MYH10, S100A7, ALYREF, RPL13, RACK1, RPS16, CSTA, MYO1B, H1-4, HNRNPU, VIM, ASS1, PRDX1, HNRNPD, DAPK3, CAMK2G, COL18A1, PPP1R9B, DSC1, HSP90AB1, S100A7A, SHMT2, KRT6B, ANXA1, IGF2BP1, NPM1, WDHD1, GAPDH, DBN1, S100A8
